Paper: PMC12835595 (part 1 of 5)
Gene lists read by software from the paper's tables and supplementary files (Rummagene). Names were converted to human gene symbols, whatever the organism studied; row order is not kept.

Column: BNEO_NEO-2025-000734-mmc1.pdf-8-Unnamed_0
Genes (5): GAPDH, TAL1, LDB1, LMO2, VCP

Column: BNEO_NEO-2025-000734-mmc3.xlsx-ST2c_Cohort_I_gene_groups-Supplementary_Table_2_K-means_clustering_results
Genes (1728): GPRIN3, LILRB2, PCBP1, RGL4, RAB3D, ISG20, FCER1A, SIGLEC5, SQSTM1, GCH1, UNC119, SNX30, RASAL1, SDC4, MMD, CASP1, STMP1, HERPUD1, ENTPD1, HSPA6, PECAM1, MAL, KIAA1671, FKBP15, LYPD2, RAB9A, EIF5A2, AKT3, PATJ, BIN2, TBXAS1, TGFA, FKBP1B, AP2A1, RPL39L, ASCL2, IFNGR2, PPP1R2B, SOD2, SPAG16, MYO1C, TOM1, MX2, CCDC69, THEMIS, PTPRB, SERPINB2, CD48, DYNLT3, IL12RB2, GALNS, ATP5MJ, NEFH, C11orf24, LPCAT1, GZMK, SNPH, CYTH1, PECR, KIAA0930, ARHGAP30, GATA3, IL16, PLCG1, ACKR3, ABCB1, KLF7, SPIN3, TK2, C5AR2, ASPHD2, RGS18, NUDT11, UBTD1, GP6, F13A1, NOP10, OSTM1, BLOC1S3, RAB8B, H3C10, AHNAK, EEIG1, GPRASP1, PCSK1N, KBTBD11, FMNL1, ADORA2B, S100A9, ANG, LY9, S100A10, INPP5K, NAPA, ASCC2, SLC2A3, CPED1, RCBTB2, PDE2A, PCGF5, SAMD4A, SEPTIN9, GBP5, TNFRSF1B, UBA52, SVBP, CADM1, SRD5A1, TNFSF12, MC1R, RAB32, PEX39, PRKCH, TSHZ3, PCNX2, PEAK3, GLIPR1, SLC49A4, CLDN23, LILRA5, ATG2A, RXFP2, ITGAL, SLC44A2, ST6GAL1, LILRA3, PIGA, NR4A2, IL31RA, RNASE4, MMP17, SGMS1, RUBCNL, SGSH, NAGK, HECA, RPH3A, PPP1R14A, HCST, CNIH4, LPAR2, IPCEF1, SAR1A, IRAK3, CD93, GLTP, OAS1, SERPINE2, MXI1, CYTIP, ALOX5, RHOG, ABCA7, CTSS, SIRPA, JPT1, EML4, TNFRSF8, ZCCHC24, LY86, IL33R, HLA-E, SIAH2, CEP126, TMEM71, ADTRP, RPP25, SIGLEC16, FCER1G, SETBP1, MAML2, GCHFR, ST8SIA1, NPC2, ADIPOR1, HPCAL4, SESN3, CCDC88C, MYEF2, MEOX1, PILRA, USB1, TOX2, PYROXD1, NLRP6, FTH1, NUAK2, PLCL2, LARGE1, RHOC, EXT1, ZFYVE9, UBE2H, ARHGEF1, TDRD9, ATP6V1D, HLA-DMA, SLC66A3, KCNC3, ADGRE3, NOD2, MECOM, SLC11A1, FKBP8, TNFRSF13C, FBLN2, PPBP, NDUFA1, FKBP1A, UBB, POU2F2, CREM, TBC1D12, NDUFAF3, FCN1, ITGB7, VAMP2, TRABD2A, CCDC159, MAFB, NSG1, PAWR, USP3, ZNF90, FMNL3, MDFIC, LSR, HTR7, RRAS, MYCT1, GASK1B, PLD2, MYO1E, TES, CSF1R, PAPLN, CD200R1, NIBAN3, FYN, LILRA2, TBX21, VOPP1, ZNF595, CPQ, NAIP, ST7, ZNF287, QNG1, STK40, OSM, EZR, ISG15, LAMP3, SLC12A9, PINK1, ETS1, SLC61A1, CORO1C, APBB1, KCTD12, RETREG1, SLC9A9, PPM1L, PLEKHA1, PTPN13, DLGAP3, HOMER3, LCP1, PIP4K2C, HLA-C, ARSA, FIS1, ADAM9, CEP85L, PARP12, CYP4F22, SERF2, PLAAT3, PLEKHO2, SIRPG, OTULINL, LTA, TCAF2, IFI44L, GPSM3, DCANP1, CALHM6, PTK6, SERPINB9, TLE3, YPEL2, PLCL1, CDKN2D, AKNA, SORT1, SH2D1B, GNA13, AK5, MAPK7, NFKBIZ, EPHB1, H1-10, MAN1C1, CD27, SEMA4A, KRT23, PEDS1, TUBA4A, FZD1, PCSK5, PTGDR, ARHGEF3, NIPAL4, RTL8A, MKNK2, EXPH5, NUDT16, NDST3, FAR1, PRKG2, IL17RA, HDGFL3, MMP25, VCAN, FAM89B, KIF21B, VWA2, LIMD2, PLEK, HCLS1, PDZD4, HSPB6, RCAN1, SERPINF1, JAML, B2M, TMEM170B, NINJ2, VWDE, ADGRA2, POU2AF1, MFSD2A, VSIG2, GRN, TMTC1, NCF2, CMTM6, NDN, DDX60L, CTLA4, MICAL2, GALNT3, DPYSL2, ARF1, CXCL10, AGO2, CPEB4, SCRN1, PLXDC1, CALML4, RNF217, ISCU, CSGALNACT2, MMP14, SLC71A2, IFIH1, UGCG, PFDN5, ASAH1, CLEC4E, MAP1LC3B2, PCYT1B, NICOL1, TNIP2, ASNS, CNN2, CDC34, SRA1, ABLIM1, ANXA5, SIGLEC10, WNK1, GABBR1, HLX, CEBPD, GPR137B, WARS1, ABHD5, CD86, PLS3, GLRX, TCN2, TCF7L2, TNFSF10, BMF, NSMF, MYBPC3, AKIRIN2, PMM1, NHSL2, PRKCE, PGAM4, DRC2, CCDC9, DOCK10, RNF187, HPSE, SLC35F6, ATXN1, TTC22, TIMP1, PTX3, ITGA7, NKG7, DNAJB5, LACTB, SLC8A1, NLRC4, CLEC12B, FCRL6, SNN, UPK3A, GM2A, BASP1, ARPC5, ECHDC3, SPATA13, CXCR5, CLEC1B, FBXO32, TAGAP, CCR6, MAP2K3, GABARAP, BAG3, GPR171, SMAGP, LITAF, MARCKS, EPSTI1, IFIT2, HR, HCAR3, PSMB9, OAS2, DAG1, ITGB1, ADAM19, CLEC2B, GMFG, GRPEL1, MKRN1, ITM2B, PTPRN2, MICAL1, TIMP2, PTPRC, SLC15A3, PLPP7, SLC2A9, SYNE1, MARCHF2, APOL3, VMP1, FGL2, C1orf162, TICAM1, STK4, SQOR, FCAR, RNASE3, ERP27, HDC, DNASE1L1, AIF1, CCNDBP1, TNFAIP8, RNASE2, ARRB2, ATP6V1F, HBEGF, CAPZA2, IRF8, ZDBF2, FCHO2, CEACAM3, IL23A, GIMAP1, CABP4, GUK1, NRGN, CD276, TRAF1, CHMP4B, SLC38A12, HCCS, FXYD7, LHFPL6, PTPRJ, XAF1, CD3E, CD247, ERMN, TPD52L2, TMEM120A, ARHGAP21, UBE2D1, AQP10, RALB, DAZAP2, U2AF1L4, KLRF1, SAMD3, RAB27A, RTL8B, CYB5R4, SLC26A11, NFAM1, HIPK2, EVA1C, SASH3, ARHGEF11, CTTNBP2NL, ATP6V0E1, GNG2, SPATC1, ARAP1, GYG1, CREBL2, KCNH3, SIPA1L2, ALDH2, IFNLR1, GCNT4, TBC1D2, NR1H2, LIPA, SPATA31G1, FAM131B, UQCR11, TAP1, ANO9, MID2, OSBPL1A, ABAT, ZDHHC19, OAZ2, FAT4, CD83, SLC7A8, GAA, MRAS, ADCY9, RASSF4, IRAG1, VASP, SIRPB2, CAPZA1, MTSS1, IL6ST, C8orf76, ANKRD13D, PLXNC1, IL10RB, EXTL3, COL19A1, SH3BP5, ZNF697, CXCL5, IGSF6, SERPINI1, GLIS3, PDP1, GCNT2, SNTB2, ICOS, CLMN, ATP6V1B2, FOXO1, VASH1, SORCS2, F3, FGD2, LY96, TMT1B, SKAP1, EMILIN2, CAPZB, NAAA, NCF1, PLEKHG3, B3GNT7, IRF7, PSMD9, UBXN11, MCEMP1, SDC2, TNNI2, CDC14B, POLD4, RUNX3, GPR15, CD3D, WIPI1, KBTBD12, NSUN7, LMTK3, EMC3, RAP2B, SH2D3A, HLA-F, HNRNPLL, ACOX2, DSC1, CAPNS1, SPI1, H2AC25, SYAP1, MAPRE3, MLF1, ZNF229, FGFBP2, GZMM, RNF14, FZD2, ANKRD22, TCP11L2, FBP1, SRC, BMAL1, INHBA, WWC2, GNS, ABCA3, MS4A2, DHX58, GCA, SDCBP, WASF3, SERPINB8, ERO1A, ITPRIP, DPYD, SHISA4, SLC27A3, SPOCK2, FLOT1, LMO4, FZD3, PELI3, ALDOC, ACVR2A, BCAR3, RNASE6, PTPRM, SEMA3C, GALM, UBL3, TNFRSF13B, RENBP, FHIP1A, SH3BGRL3, TBC1D4, SBK1, STX2, PTPN18, MYO1F, PLEC, TNFRSF10C, VPS37C, GPR27, TMEM150B, MINK1, MAP2K6, CD7, FBN2, TRPV4, CDC42EP3, IRF9, MGAT1, CPNE8, SRGAP2, EHD4, SRGN, SSH2, ASGR1, SLPI, PCBP4, PSTPIP1, PFN2, CCDC50, ERN1, CDC42, RBM47, KIFC2, IKZF3, SNTB1, TLR8, P2RX7, TCEA3, CLEC7A, SYTL3, TMEM154, MAFA, CXCL8, GIMAP8, ARAP3, NCOA4, FGD4, LDLRAP1, CMTM2, FBXO25, TIGAR, SH3GLB2, GNAO1, CEMIP2, GEM, LILRB1, BACH2, NIBAN2, CLEC17A, ARHGAP31, SMPD1, IER3, NOL3, HCAR2, RNF10, BEST1, NUP62CL, AKAP13, APCDD1, ARSI, SRSF8, TLNRD1, EPB41L3, CKAP4, TGFBR3, ABTB1, LRP10, NLRP12, MCTP1, RAB11FIP5, ST8SIA4, CD6, TRIM26, ZNF853, ISCA1, TLE2, AOAH, FAM110B, CHPT1, NAP1L3, CCR5, RAB11FIP4, OSTF1, INPP4A, SLCO5A1, TCIRG1, GUCY2C, MORC4, IL6, LYZ, GMIP, RNASEK, NTAN1, SYTL2, TFE3, SERINC1, PPP1R2, SPPL2A, STEAP4, IFITM10, SECTM1, DDX60, SAT1, BAG1, PLPPR2, TTYH3, AGTPBP1, TIAM1, BICDL1, ITGB3, COX6B1, BCL6, IL15, KCTD15, FAM107B, G6PD, CTSA, RAB43, RXRA, SERINC2, GPR153, TNFRSF14, ANKRD44, ELOF1, CXCL1, PTMS, SMARCD3, FCGRT, IQSEC2, CX3CR1, SPG21, PI4K2A, CRISPLD2, C5AR1, SMIM14, LST1, EBF1, CAMK4, TRIM7, TADA2B, TMEM121, C9orf78, MTARC1, PDLIM5, EPPK1, CD40LG, RAPGEF1, ADA2, FAM174C, FAM20C, SLC22A15, CD300LF, GJA1, GPBAR1, CD3G, FCER2, S1PR5, RAB31, CCDC71L, PRKCA, FMNL2, LAMC1, CD14, MAP3K9, JOSD2, PSAP, MILR1, IFNG, MEFV, KLHL25, B3GALT4, TPST2, FAM110A, TPP1, ATP6V0D1, ERP29, IMPDH1, KIAA0232, IGFBP3, DAPP1, DHRS9, EVI5, C9orf72, MYO5A, MCOLN2, ATP6V0E2, FCRL5, IFITM2, SLC43A2, CLIP4, P2RY10, KCNE5, CORO2A, ST14, ZFP36L1, EHD1, ACRBP, RASGRP1, NDRG1, LFNG, CAMTA2, HIF1A, SPATA6, EHBP1L1, GPR141, TJP2, PGM5, RNF122, APBA2, ATOSB, TSPAN16, TNIK, HLA-DOA, SGTB, NACC2, PROS1, ELAPOR1, TPD52, WWC3, PIK3R5, PTPRK, FOXO3, KLHL2, HLA-DPA1, LDOC1, HTATIP2, TJP3, DNASE2, ADGRE1, GATM, TNF, LIMK1, CD101, FNIP2, IGFLR1, TLDC2, PLEKHO1, FAM50B, RHOB, CAMK1, KLHDC7B, LRRC8C, CELSR2, AXIN2, PELI2, SIRPB1, RTL5, IL18R1, RASA3, CR1, TMEM167B, FAM171A1, BLOC1S2, PBX4, FST, RAB3A, CAPN3, IL5RA, CES4A, IFITM3, PLCD1, AQP9, PTPRO, RAB24, CPM, LGALS2, PSTPIP2, MAST3, MAN1A1, FBLN5, NLGN2, FOS, ZNF831, PLAC8, RIN2, DPP4, TIFAB, TRADD, MYLIP, ALDH3A2, RAB5C, CD300A, ATG9A, SLC67A1, MS4A7, RHBDD2, HLA-DRA, SNX27, PNPLA1, GLMP, STS, ZNF703, PER3, TBC1D9, IGFBP7, KLF2, PALLD, KIF26B, BST1, FCRLA, ZNF208, PRCP, RASSF3, ITPR3, FPR2, PF4, CDK5R1, IQSEC1, ZNFX1, BORCS8, TC2N, CLEC5A, ELOB, AGPAT3, RAD23A, PIK3AP1, NOTCH4, APOBEC3A, MRPL14, MAP1LC3A, LSP1, PRF1, REEP3, CDC42EP2, VDR, RP2, LAPTM5, PLAGL2, SOWAHD, ATG7, GPER1, TMEM91, IFIT5, GNLY, DTX2, TRPM4, PSMF1, PSMB3, ZYX, SULF2, RNF7, SLC6A6, TRIM62, ACP5, FCGR2A, SPSB1, LILRB3, EFR3A, FCRL3, PLCH2, COX4I1, GPR162, IQGAP1, CPPED1, NPL, METTL9, PLEKHG1, COXFA4L3, TMEM158, TREML1, FRAT2, PTGIR, EGR2, ARF6, PTPN6, RNF19B, UBASH3A, PTGES, CDC42EP4, OAZ1, KIAA0513, CLEC4D, EPX, H3-3B, CD44, RHOU, JAK3, PRR16, ALDH3B1, PLXDC2, CXCL16, DMXL2, RCAN3, LOXL3, DGAT2, RAB30, GAREM2, PPP1R16B, ATP1B3, CD274, PPARD, FLNB, ATP10A, MGAT4A, CDC50B, PRKCB, CHN2, SNX33, TLN1, PTP4A2, SIPA1L1, JAK1, SUN2, GSR, SGK1, KDR, APOL6, NEFL, OGG1, CCPG1, CYP1B1, FBLN7, TMEM127, VAMP5, SH2D2A, ATP6V0B, SPIB, DDIT4L, PAPSS2, DMPK, LDLRAD4, RNF213, LSM10, ZNF467, IL12RB1, EPHA4, SYN1, MTX3, H2BC9, HLA-DMB, YBX3, CD74, RNF135, FUNDC2, DAPK2, CDA, RAC1, LPXN, APLP2, C12orf75, KCNMB1, DMWD, CD5, SCML4, LGALS1, RIPOR2, TRERF1, KCNK6, AK4, AFDN, LTB4R, IFI30, NATD1, CLEC4A, MPP1, COTL1, HEBP2, FBXO30, UQCRFS1, GJB2, PI3, LMTK2, SARAF, SYNM, SMCO4, TNFRSF17, CCDC88B, THEMIS2, SPATS2L, GPX1, PLEKHA8, SLC47A1, CD2, MYD88, TGFBI, BATF, BCL11B, C10orf105, GPR65, GALR2, CRIP1, KCNA3, ST6GAL2, LGALSL, HFM1, RNF130, MAP4K4, CLEC12A, SHTN1, UBE2B, SYDE2, CCR7, ARHGAP6, RTN1, SIDT1, AP1S2, PARP9, EREG, WSB2, ARHGEF10L, PKIA, HK3, MTMR3, TGFBR2, SAMD8, DCBLD2, XKR8, HOMER2, OCEL1, GZMH, H1-2, CCRL2, DOCK9, MS4A14, SPINT1, COL8A2, RHOQ, PTGS2, HPCAL1, GRINA, LGR6, TREM1, HDAC4, PI16, SIK1, PTPRS, PPM1A, GALC, ZNF524, TMSB10, IL32, FBXL8, APBA1, ARL4C, SAMD12, IL13RA1, TGFB1, KCNA6, EGR3, ARL8A, RELB, ARHGAP26, CYRIA, STARD10, CAST, TRIP6, MAPK13, CDYL2, TRPS1, PGBD3, PPT1, HAVCR2, PPP1R27, H2AJ, GPCPD1, CCND3, LIPE, CIMAP1B, ZNF135, TRAT1, SUSD3, SPRED1, ITGAX, MNDA, ZFAND6, NMT2, ZDHHC18, HK1, FSD1, IFI27L2, NR4A1, ASAP1, NCKAP1, HAPLN3, ZNF385A, C1orf21, WDR26, RIPK2, RAB21, ABI3, MTMR6, MSRB1, BST2, SLC49A3, HMCN1, LDLRAD3, RBX1, S100A8, PDE5A, CASK, DYNLT1, PTPRE, DUSP5, UBE2D3, GNB2, METRNL, CAV2, SLC16A3, SELL, C19orf38, FAM81A, CD226, VENTX, SH3BGRL2, GPR132, TARM1, OGFR, PLAG1, IL7R, RASSF2, FBXL16, MAP2K1, LY6G6F, FMN1, PPP2R2B, SLAMF1, AIFM3, OPLAH, CPVL, TYMP, LRRK2, KDM7A, TBL1X, DNAJC5, PDE4B, CHST15, OTUD1, CBR1, NR1D2, CD52, S100A11, REEP5, HCK, RMDN2, LRRC25, BEND4, MITF, RASSF5, DSEL, AGFG1, ALOX5AP, HAL, GPC1, TMSB4X, SARM1, TM6SF1, FLT4, SCML1, SELPLG, SELENOT, RNF139, HEG1, ST6GALNAC3, APOBR, ITK, CD40, DBP, TP53I11, IL2RB, BSG, NRBP2, NUDT4, GBP2, HDHD5, CD1E, NCR1, SDR42E1, TLR2, OGFRL1, WAS, IFITM1, PKHD1L1, MTMR11, CYTH4, MCUB, UGGT2, PRRG4, PIK3IP1, ADGRG6, MYL6, ACVR1B, PLBD1, MAP3K3, SNX10, WBP1L, LY6E, TSPAN18, ITGAM, ZBTB18, ABCD2, LMTK1, SCO2, CRIP3, PLCXD2, CADM4, FXYD5, SLC31A2, GBP1, KCNE1, NR3C2, CACNA1I, DEDD2, OAS3, FSTL3, FTL, LILRB4, TSPAN14, FGR, SOCS3, GLT1D1, STX1A, LILRA6, PRXL2A, ENPP3, CSK, CCR4, SIGLEC9, SLC37A3, GGT7, ARAP2, IRAK2, BMPR2, KLF3, LRP6, ADORA2A, ZFYVE28, PFKFB2, RNF144B, SEC14L1, CNTNAP3, RNF157, GAS7, SEZ6L, SLC2A6, TBC1D8, WLS, PELI1, SGPP1, STK17A, FPR1, MPEG1, EIF4E3, SIMC1, TULP4, MMP24, DLG3, NINJ1, PDXK, EEIG2, CD58, RAB29, BRI3, CD1D, PTGER2, NME8, CYBB, ENKUR, PPM1M, SMAD3, LDHD, MOB3A, LAG3, MS4A4A, IL1RN, TMEM8B, R3HDM4, EPHX2, NAMPT, PIK3CG, UBE2E2, BLOC1S1, PSMB10, PYCARD, SMAP2, NOTCH2, TMEM167A, CD53, PFKFB4, VWA5A, MEI1, DUSP1, TRIB2, MTLN, CACNA2D3, PEA15, CHI3L2, CD63, STAT1, PDE4A, SIRPD, UNC93B1, MYCL, COQ10B, CD300LB, ARHGDIA, TENT4B, BACH1, SLAIN1, FKBP14, LTA4H, MPIG6B, EMP3, PSENEN, PRKACA, LAT, THBS4, CD8A, CTF1, SETD7, DDIT4, NID1, RORA, ABTB3, EVI2B, KCNE3, PAXX, NADK, RIOK3, OSR2, CXCL2, DACH1, PLSCR1, EVI2A, RGS10, HID1, SPRY1, ARSG, B4GALT1, JMY, GPR84, MARCHF9, COLGALT2, PLBD2, NEURL1, NRARP, YOD1, PRXL2C, UBXN6, RPGRIP1, SCIMP, IKZF2, EGLN3, FLT3LG, IGF2R, CMTM5, ADD3, SLC46A2, MID1IP1, TMEM175, SLC4A3, SCPEP1, KLF12, HLA-B, LRRC32, AGAP3, PACSIN1, ECE1, ARHGAP42, CARD16, FURIN, GRAP2, TCL1A, CBX6, CD8B, KCTD17, TUSC1, TACSTD2, MARCO, NTNG2, GABARAPL2, ST3GAL6, RGS1, HS3ST3B1, UBAP1, LILRA4, SYT2, COL9A2, CSTA, NAALADL1, ATP5F1E, TPST1, ACSL1, GCLC, PTGER4, EGLN1, TREX1, REC8, GPR183, G0S2, IFI35, ALOX12, GNG11, CHD7, CMTM4, SNX21, MS4A6A, P2RY13, RASGRF2, LPIN2, GSTO1, NFE2L3, IFI6, TMEM160, TTYH2, NT5E, SOAT1, IL21R, SCUBE1, AMFR, KLHDC8B, HLA-A, MAP3K7CL, PLAAT4, PICALM, PHLDB2, DTX4, GPR155, MEGF9, C1orf54, CPNE5, CAV1, SLC25A53, MAPKAPK2, JAK2, TNFAIP2, RGS2, TTC12, DUSP16, FBXL5, TPPP3, LOXHD1, PXN, ELOVL3, SYT4, SAR1B, PTAFR, SLC31A1, STK32C, GP9, CDH23, GP5, ULK2, RILP, TRIM8, HLA-DPB1, WNT5B, NELL2, CLEC10A, MVP, CDC25B, QPCT, KCNK10, BCL9L, TNFSF13, DENND1C, KCNJ2, PSMB6, IRF4, TMEM9B, PLEKHF2, MAP1LC3B, CXCR4, MYO1D, VNN2, IFI44, DPEP2, IL10, TNFSF13B, EIF2AK1, LPAR6, STIM2, TMCC3, TPK1, BLVRA, SRGAP1, ID3, DIPK1A, UCP2, BMERB1, ATF5, TLR7, GZMA, CD300E, MGAM, SYCP2, NR2F1, GRK3, GNAI2, WDR17, TMEM204, CCR2, IGF1R, PIP4K2A, MOSPD3, GARRE1, BEX2, PRKCZ, LYN, CTRL, DNAJB2, PARD3B, HELZ2, CSRNP1, BTG2, CAPG, STX3, FYB1, RNF149, NMUR1, OTOF, MET, RAP2A, TCF7, PRNP, ROBO1, KLRG1, PITPNC1, S100A4, VPS9D1, ARHGAP5, NMRK1, PON2, PPM1N, LGALS3, SLC25A4, DUSP2, STOM, PCK2, BCL10, OLIG1, SLC1A3, EID3, DIPK2A, RGS19, CYP27A1, POLE4, SNX18, LEF1, CRTC3, LIPN, PADI2, L3MBTL4, SLC36A1, PREX1, NPTXR, LAMTOR4, LRFN3, SIAE, CCL23, ATP6AP2, RTL8C, PAK1, TREM2, CACNA2D2, LCK, ZNF746

Column: BNEO_NEO-2025-000734-mmc3.xlsx-ST2c_Cohort_I_gene_groups-Unnamed_1
Genes (632): PLK1, HBM, CENPW, S100A16, NMNAT3, IVNS1ABP, KLHDC8A, IRF6, PFKM, SLC25A37, GNA11, FAM178B, CLSPN, STEAP3, RGS9, POLE2, TLCD4, TLCD3A, REXO2, NCAPH, KIF20A, DTL, IGSF3, LIN7A, GJB6, HBD, CCNB2, CTSV, SLC6A9, HMGB2, LGALS12, IL18RAP, C9orf40, FUT1, BUB1B, ESPN, RAB6B, TFDP1, SAPCD2, DSG2, CDC27, TPX2, MFSD2B, OIP5, THRB, CDC6, NUSAP1, FAXDC2, BCAM, E2F7, CA8, MKI67, RASD1, ANK1, SMC2, DLGAP5, HP, ARHGAP42, PIK3R3, TTK, PHKA1, FN3K, ATP7B, CHAF1B, GRHL1, VCF1, TNXB, CAPRIN2, MMP8, TTPAL, C1orf226, APOE, RELN, ATP2C2, TRAK2, PGLYRP1, TLE1, HOOK1, CDC25C, GYPA, DCAF12, FAT1, SORBS1, USP18, CCNE1, SLC6A8, ART4, TAL1, CMPK2, CD24, RPIA, A4GALT, C1orf116, HERC5, GYPC, INCENP, SEC14L2, FRMD4A, KCNH2, DNASE1L3, ANXA3, POLQ, JAZF1, ARHGEF39, RUMY2, GATA1, CTSE, PRDX2, DDI2, THEM5, MAD2L1, GINS4, SPAG5, HASPIN, PCLAF, AMMECR1, TMEM98, SLC18B1, DMTN, RHD, RFC3, SLC16A1, SOX6, DHRS13, APOL4, ALAS2, FAM111B, AKR1C1, GCLM, CCNF, CARHSP1, EPOR, SACK1F, DEPDC1B, CHAC2, DEPDC1, TFRC, FEN1, HBQ1, CENPN, FBXO43, RCL1, CIP2A, FHL2, XK, OLR1, SLC4A1, UHRF1, WRN, WDHD1, EPHB4, KCNJ15, SPC25, LRP11, PLS1, TFR2, SH3BP4, PHLPP2, CDCA5, EXO1, NFIA, IQGAP3, AQP1, BPI, KNL1, CEACAM6, CDC42BPA, SPC24, ESCO2, LTBP1, LRRC2, FABP4, RIBC2, STRIP2, MMP9, MOSPD1, PIM1, NECAB1, KIF14, ABCA13, KIF2C, RHOV, ESPL1, SRRD, TSPAN5, CHAC1, RHCE, CHI3L1, BMX, DNAJA4, MARCHF3, RECQL4, FCGR3B, CNN3, SLC2A10, UBE2O, PIP5K1B, TGM3, TEDC2, PRC1, CA4, HMGN5, KAZALD1, PAQR9, CENPA, RIPOR3, FBXO7, FERMT1, TRIM10, APOBEC3B, TMCC2, ALAD, C1orf198, PCDH1, AKAP19, SHISA7, HMMR, SPA17, CEACAM8, OTOA, MANSC1, CD59, ITLN1, LRRC75A, MND1, MAMLD1, ST6GALNAC4, OR2W3, MYL4, SLC2A14, KIFC1, CDK1, IFIT1, KAT2B, CENPL, XPO7, CHIT1, CRB1, DPM2, HAGH, UROD, TSPAN7, TRIM58, SLC14A1, HEPACAM2, CEACAM1, KREMEN1, H2AX, RPS6KL1, RUMY4, RBPMS2, CYYR1, CCNB1, SLC16A10, MLLT3, CMAS, HBA2, PRG2, OSBP2, CDC25A, GINS1, NDFIP2, PHOSPHO1, TANGO2, DMC1, ANLN, EPB41, FAM222A, TNFAIP6, ERMAP, PNP, COL1A2, FGFR1, ORC1, MAOA, RACGAP1, E2F2, CISD2, PXDC1, MOB1B, HBB, DEFA4, OSBPL6, KIF15, UBE2T, POMGNT2, GAS2L3, MARCHF8, PTTG1, LCN2, BGN, COL1A1, MBOAT2, ZFPM1, HMGA2, BBOF1, TLN2, RRM1, BRCA1, CENPM, PRKAR2B, RMND5B, NCAPG, RFESD, IL40, GMPR, CENPE, FSTL1, HES6, CXADR, LRRN1, KIF11, CCNJL, KIF4A, FOXO4, GYPB, RAB23, MYBL2, TBCEL, MELK, APBB2, CLGN, ETV5, DHFR, NUF2, GYPE, SERPINB10, TRIM15, NEK2, DLL1, NCEH1, HMBS, ARHGEF37, STXBP1, RAD51AP1, RAD54L, MFHAS1, PTPRF, CENPI, ANKLE1, CLC, PPP2R1B, ENDOD1, ASPM, CENPF, CYP4F3, CCDC34, ALDH1A1, ELOVL6, KRT1, AQP3, BLVRB, CTTN, EPB42, FBXO5, OPTN, IFIT1B, CTNNAL1, TNS1, LANCL3, ZNF367, SMIM5, PDZK1IP1, ITSN1, IL1R1, GFI1B, AK7, YPEL4, COL4A2, ADD2, CAMP, KNSTRN, FZD5, VWCE, FLCN, SLC2A1, COL3A1, LGR4, PCNA, SACK1D, PIF1, CPOX, CA1, ABHD17C, TMEM63B, KIF21A, CDH1, RGS6, FBN1, ANKH, SLFN14, PBX1, AK1, PPOX, RSAD2, CHST2, LCA5, IGLON5, CXCR2, RNF150, ARHGEF12, UBE2C, NEGR1, PLOD2, COL17A1, ATP1B2, PPME1, GNAZ, ORC6, TESC, STIL, GSPT1, UBXN10, APOC1, TTC39A, CGREF1, SELENBP1, PKMYT1, ABCB6, AURKA, ARG1, TMEM86B, DSCC1, SKA1, TUBG1, SKA3, GPR146, KLC3, KIF23, EPN2, FBXO9, DHRS3, TOP1, BCL2L15, GMNN, OLFM4, CDC45, TSPO2, MINPP1, BPGM, SNCA, MFAP3L, SLC25A21, ORM1, AURKB, PRR5, RNF182, TPM1, TOP2A, TERT, CR1L, SLC6A19, CCNA2, SEPTIN8, FHDC1, DPF3, SLC16A9, SNX9, GINS3, CDCA8, KIF4B, ERCC6L, GTSE1, DCN, GINS2, PLEK2, TIMP3, FECH, CKS2, PRRT4, DNAJC6, CD177, ATP7A, BIRC5, CA3, SLC41A1, NMU, BNIP3L, ARHGAP11A, S100A12, ATP9A, ABCG2, TMOD1, MYT1, HEMGN, GGTA1, CEBPE, RAB3IL1, CLTCL1, RNF123, NEDD4L, TICRR, COL6A5, FOXM1, CRISP3, ST6GALNAC1, SLC22A23, ADGRL4, E2F8, ODAD4, AHSP, PMP22, TENT5C, RAB17, AIRIM, TYMS, SPTB, CAPN5, SHD, RAD51, GLRX5, FNBP1L, MYH10, NDC80, TNFRSF19, KIF18B, UGT3A2, ZWINT, ACKR1, C11orf96, CLCN4, YIPF6, NCAPG2, SGO1, CXCR1, SGO2, IFIT3, MCM10, NEIL3, BCL2L1, SLC40A1, PLSCR4, SLC25A39, FARP1, ASF1B, BRIP1, RAP1GAP, SDC1, GPLD1, ACHE, MIMS2, RUNDC3A, STRADB, TUBB1, GADD45G, LTF, RANBP10, E2F1, MS4A3, OASL, MYO10, RBP7, TFF3, SLC2A4, PODXL, S100P, DCUN1D1, SEMA3F, TMC5, PTK2, TGM2, DIAPH3, CLIC2, SLC38A5, ACSL6, KLF1, HSPA4L, PBK, CCDC15, SNX22, BMP2K, RAI14, SPTBN2, HJURP, CKS1B, DPPA4, SYTL4, OTUD7B, KEL, MTFR2, KIF26A, TROAP, PHF13, CDC20, HAUS8, OAT, CIT, KIF18A, CHRDL1, PKLR, GAL, PIMREG, ITGAD, CDKN3, SHCBP1, AGRN, MBNL3, POLR1G, NCS1, TCN1, CYGB, CDCA3, CEP55, HBG2, CDCA2, DUSP4, RBM38, SPTA1, NPRL3, ECT2, UBAC1, HBA1, RUMY1, PIR, TANC1, FZD4, WDR62, PC, IFI27, TK1, RPA3, ANKRD9, MRC2, CKAP2L, RHAG, ABCB10, PLVAP, GFUS, BUB1, RRM2, CCND1, ABO
